Source: Rummagene, which extracts columns of genes from supplementary tables. Genes are given as human symbols even where the study used another organism, and not in the table's order.

Genes (7): COL1A1, CXCL8, CXCR4, FLT1, FN1, KDR, TWIST1
Column: v1.xml-Table_1-Unnamed_0

Paper: PMC4751883
